Paper: PMC8270686 (part 3 of 6)
Source: Rummagene, which extracts columns of genes from supplementary tables. Genes are given as human symbols even where the study used another organism, and not in the table's order.

Column: Table_9.XLSX-3_AM_EM-comparison_3
Caption: each of these comparisons including protein-coding, non-coding RNA genes and pseudogenes is presented in **Supplementary Table 9**  Click here for additional data file
Genes (2304): ZBTB26, AQR, SCARF2, ARMCX4, BCHE, OGT, OLIG3, HMMR, MATN4, GRIA2, RCC2, JARID2, PCMTD1, KPNA3, GLMN, RPAP2, IGF2, GPRASP3, DKK2, ADAM12, CA14, SERBP1, CELF5, ZNF804A, CDH2, CENPU, CENPC, MALSU1, NAE1, ZNF182, PRPF39, CGB3, FANCM, ZNF449, CENPE, FKBP7, KIF18B, TUSC3, PTN, CGB8, ASGR2, NPR3, ZNF326, KDM5A, NID2, IGFBPL1, CACNA1G, RGMB, CDH15, RFLNA, MRE11, EFNB3, H4C14, FKBP14, MELK, ELFN1, ISM1, CYP26A1, ZNF644, SUZ12, FZD3, ACTC1, CSRNP3, EBF2, RPL17, RUMY4, PRODH2, COL26A1, BARD1, NME7, PPBP, CCND2, ATRX, PGAP1, RHCE, RBM26, PCDH17, ZNF281, SMC5, WTAP, ARNT2, JMJD1C, TTC3, CPB2, SNX13, CD248, PCDHB9, SRGAP2C, L3MBTL3, EFNA5, PPP1R12A, ASPM, CNN3, MYH8, UBA6, TMEM167A, BRIP1, KIF14, NR2E1, LPA, NIPSNAP1, TTR, ZNF85, CLASP1, KIF3A, ZNF10, PEG10, KIFC1, BAZ1B, MFAP2, DCLK1, ZIC2, BTG3, NKAIN1, CDCA2, SENP7, RAP1GDS1, MBOAT2, GPATCH2L, SNX5, RNFT2, DSE, CSNK1G3, PUS7L, BAMBI, C5, PRKD3, SLC39A10, GPR75-ASB3, HEMGN, ZNF260, CTNNB1, HNRNPA0, CELF4, FANCD2, CDCA8, YEATS2, CDC6, PCSK9, PCLO, AGO3, ZNF197, HOXC8, OTUB2, NOP58, HSPB3, RAD54B, DDAH2, EGFL6, HMGN5, HAPLN1, DIAPH3, HMCN1, SESTD1, TRMU, FOXP2, DDX10, PTH1R, MLLT11, PAX2, MSTN, FIGNL1, CDH8, CCT8, KIF11, NMNAT2, MID1, H4C12, FAT3, PRRG3, EIF3H, SLC2A1, ATAD2B, ZNF107, ELAVL4, FAT1, AASS, RRM1, ERG, ZNF300, SIX2, MTPAP, SREK1, XKR6, NPHP3, APOC2, MND1, STIL, MGA, SOX6, ZIC1, PIMREG, NFATC4, REEP1, ANP32A, SOST, RASA2, CDH7, RUMY2, NBPF1, ALMS1, CDCA4, INHBC, IDI1, DPYSL3, SCFD1, CBLN2, CDC42, ZNF608, SEZ6L, C1orf54, ZNF254, ZNF20, STMN2, ZNF33B, HSPA12B, ZBTB33, CKS1B, PRND, SLIT1, PRDM16, ZNF569, ZNF273, QPRT, ROBO2, ADGRD2, STAG2, CEP89, TRIL, EDIL3, CSH2, H2BC11, TPX2, GAS1, PRKG1, PTBP2, ASXL3, LMNB2, EPHA3, NEK3, MSANTD3-TMEFF1, COL11A1, EVA1B, DDR2, KIF2C, GNAI3, HNRNPD, MSI1, HOXA1, ZNF518A, PRKD2, PRPF38A, FREM2, APOC3, ZBED11, TMEM200A, HSBP1, SERPINH1, SEBOX, ZBTB8A, LPAR2, LSM7, RAD50, FBXO11, PIF1, RSRC2, AMBN, SOX1, FUT9, PCF11, SYNCRIP, SRR, KANK4, MSH6, DACH1, GNG2, NFE2, BMPR1A, HJURP, LSM8, EMILIN1, APOC4, RBMS3, HNRNPA2B1, MYH3, CRMP1, CCDC77, TNNC1, TMEM131, FSTL1, PLRG1, EML4, EIF3E, ATP1B4, ZNF562, IGDCC3, TET3, CNTNAP2, KLHDC8A, CACNG4, CENPM, NTF3, SSBP2, PLEKHG4B, GABRB3, PLK2, PRRT2, ONECUT2, ZNF558, TENM2, TRPS1, EPC2, PTPRZ1, ALAS2, PDS5B, ARHGAP11B, NECTIN3, H4C6, NLGN1, RSF1, ZNF423, HBG1, CCNB2, ELOVL6, OSBPL9, GPX8, FSTL5, USP51, CEP170, P2RX3, WDR75, NUF2, PDPN, CCNB1IP1, SPOCK3, MAB21L1, CHML, E2F5, CRYGC, FZD7, LCA5, NTM, TUBB1, THOC2, KMT5A, AHSG, ATRNL1, SOX5, ADGRL3, RAB2A, BUB1, LRFN5, ZNF677, NKTR, CNTLN, CEP128, ATP11C, POLA1, LTV1, WRN, PWWP3B, SPP1, DHFR, HOXC10, CCNL1, ID4, TFB1M, GYPE, CKAP2, CRYBB1, ZNF883, NDNF, MYL6B, WNT5A, RIOK2, CHD3, KEL, NUP50, ZNF439, SALL1, SERTAD4, ZFP82, PKLR, TRIM23, CBX1, TEAD1, SLC6A13, SYT4, SHOX, TP53BP2, SKP2, RANBP17, MATN1, NKAIN3, RBP4, USP9X, LIMCH1, CYYR1, NXN, ANKRD26, TMSB15A, CREB5, ZC3H13, ARHGAP20, ZUP1, H3C2, PPIP5K2, IFT74, ZSCAN9, LYRM4, ACTL6B, SMARCA5, TP53, DCLRE1C, APOA1, NELL1, S1PR3, AFF2, TMEM131L, KDM3A, MARCKS, CCT2, FIRRM, SHISA2, H2AX, FGF18, ADAMTS18, MPPED2, XRCC5, CEP95, SLC17A2, LRP2, SRP72, ASCL1, TET1, SEPTIN7, BLM, THUMPD1, CRYBA4, ZNF561, USP49, GSK3B, NSG2, BCL11A, ZSCAN26, ODF2L, DNTTIP2, ZNF616, MYBPH, MCM3, AGPAT4, TMEM98, ARHGAP21, RAD18, NT5DC2, CDT1, HMGB3, DLK1, LRRN3, CSRP2, CAND1, HMGXB4, SPEN, MT1H, ZNF708, NCOA2, ZNF227, KANSL1L, HPX, TICRR, ITIH3, SIAH3, TNFRSF19, RPAP3, FGFR3, SIX4, BEX1, NRXN1, EPRS1, KLHL41, SPDL1, RHD, BICD1, TCF7L2, NNAT, KLHL9, SETBP1, TUBA1C, ADAMTSL1, GNG3, NOG, COL1A1, ZNF92, CENPA, GPR85, PPP2R5E, STMN4, SMAD5, KPNA5, RAD51AP1, RTN1, GPR161, MIER3, APOH, CRISPLD1, CFDP1, KNL1, INTS6L, TEAD2, BASP1, NOX4, CEP120, RCBTB2, C4orf46, ZNF829, ZNF606, AURKA, LRIG3, WDR41, ICAM4, SHOX2, MDK, CLCN5, RPS10, PAQR9, RPS21, UGGT2, ZNF415, F2RL2, HOXB5, ZNF148, AMER2, HOXA5, H4C8, RACGAP1, NDC80, GLI2, ADAMTS19, MARCKSL1, CBX3, HOXD4, RFTN2, HOXD13, ANKMY2, NBPF11, GAS2, FSCN1, ZNF22, MYOG, TNRC6C, F2, PFN2, STAU2, RHOJ, SULF1, SRSF12, SULF2, GSPT2, TERF1, FNDC3A, TCAF1, LRRC4C, SQLE, ITGB3BP, MTR, HNRNPR, ATAT1, WDR6, MCM2, GPR137C, ENOX1, BRCA1, SALL2, GEN1, CDC45, CDC20, TTC28, MIS18BP1, FSD1L, ZNF729, CDK4, TTYH1, ERC2, SENP6, INPP5F, CYP27C1, SBK1, VCAN, PHC1, CNTN4, RBM34, ZNF117, CERKL, ZNF226, CHRNA5, LOXL2, PLOD2, ZNF184, HBQ1, KIF15, OFD1, APOC1, CHEK1, H2BC5, NAV2, CERS6, DPH5, SLC35E2B, DMRTA2, RPL38, NOL8, TENM4, HBA1, LCORL, CIRSR, PNISR, LYPD1, ZGRF1, LRRN1, CEBPZ, EMX2, KIDINS220, RBM12B, IL1RAPL1, ZNF512, SCAND3, IBSP, FNBP1L, CDC25A, RAD51, KATNBL1, USP6NL, TAF1A, FOXG1, MCM6, TSHZ2, SALL3, DNMT3B, NFIB, UHRF1, H4C9, LSAMP, SNCA, CSH1, LRRC3B, TAF1D, ZNF248, CCDC177, H3-3A, NHSL1, CALR, SOX8, HS6ST2, LRRTM2, THAP12, CDH6, HSPA13, RECQL, GRIP1, TDO2, HPF1, NPAS3, ZNF23, FBXL7, TUBB2A, PGM3, MYL11, LTBP1, EIF4B, CNR1, H4C1, ZNF662, SEMA3A, CLK4, KCTD12, GAP43, OLFML2B, PLG, NAV3, LOC389831, RASSF8, TUBA1B, NXPH2, MAP2, CTTNBP2NL, N4BP2, VAT1L, PRP4K, CCBE1, SMARCE1, GJA1, ZNF585A, ABAT, ZNF627, EYA1, PAK5, FOXF2, HOXC6, LUC7L3, CCNB1, NASP, TFAP2B, RTTN, RPL23A, CELSR3, ZMYM1, NSG1, DMXL2, C18orf32, WASF1, IFTAP, GFI1B, DAB2, NMU, IKBIP, FEN1, RIMBP2, IFT20, TSPAN32, TPP2, NEB, TCF12, TNNT2, RBAK, RFX4, RSPRY1, IGSF1, MAP4K5, ROR1, SLITRK5, DCTN5, ADGRA3, UBTD2, ADAMTS9, U2SURP, TP53I3, SPAST, IWS1, KIRREL2, ZNF84, FBXO5, FNDC1, PGBD1, TAF2, SLC4A1, EPHA4, HUNK, C5orf34, CAMTA1, DIS3, C1QTNF4, HES6, SLITRK4, RPS15A, MYOZ2, MAP3K7, MRPL1, FIGN, WSB1, CLDN6, DBF4, CDKN1C, SEPHS1, TMEFF1, CASP8AP2, EFS, GRIK2, NKX3-2, DOCK7, HES5, TMEFF2, ESF1, IGF2BP2, YAP1, GNAS, ACVR2A, SST, SNAI2, WNK3, MAGED2, KIF20A, MKI67, ISL1, RAPSN, NRCAM, SALL4, SDC2, GCFC2, RAB34, ST8SIA2, ZNF12, R3HCC1L, KLF1, RIT1, TUBA1A, ZFHX4, PBRM1, PTTG1, KIF3C, UBE3A, SERPINA4, TENM1, ELP1, ZNF567, MBTD1, PPP1R17, MTERF1, EDN3, PAX9, SIM1, THOC1, MED12L, COL24A1, EBF3, POU3F2, CNTN3, ZNF287, POLK, TSC22D1, WNT3, PRDM6, MCM8, HOMER1, PAX6, H4C16, TUBB2B, GXYLT1, SLC35F6, APCDD1, PGGT1B, BORA, CTBP2, RPS19, CENPI, GREB1L, OIP5, SRGAP1, ZSWIM6, AKR1D1, ANTXR1, EPB42, RARG, KAT6B, ANGPTL3, DONSON, ARHGAP28, CENPK, USP47, ADAMTS7, PCGF2, GYPB, AFP, ZNF614, DPP10, L1TD1, MT1G, CITED1, TUBB6, TGFBI, PLK1, BACH2, HOXA13, APPBP2, ARK2C, HIF3A, CHD9, ZFR2, XPR1, RFESD, TMEM119, MNAT1, PRKDC, SERPINA1, PJA1, TTK, MCM5, PPIL4, LARP7, GDAP1, KLHL13, KCTD1, AKAP9, TTC17, AFF3, SMARCC1, RPL31, RPL14, FOXC2, NSD2, MYEF2, SOCS5, CLHC1, ETV5, CLEC1B, GPC4, DHX40, RBM6, H4C15, COL4A6, PPIG, PBK, TNNI1, OSR2, POGLUT3, SPICE1, ZNF302, NR2F1, DUSP9, FGFR1, CTSK, ARID1A, DHX36, NRP2, TRMT11, ANKRD36, SLF1, BRCC3, EYA4, MSMO1, HOXB6, ARID4B, NTRK1, NOL11, BUB1B, CEP57, KIF23, FAM161A, SLC16A9, THSD7B, FXR1, CLMP, CALCRL, KNG1, RBFOX2, ZNF667, WARS2, HMGA1, WDR86, EPC1, CYP3A7, PBX1, ZFP90, LRRTM4, ZNF827, CDK1, ZNF610, FGF9, EIF2A, SNRPA, FER, SIX3, NUCKS1, PGM2L1, ELAVL3, ZNF280C, TROAP, TP53BP1, AGO1, RTN4, HAS2, MEX3A, RFC4, CBX5, LXN, KMT2A, VTN, PIBF1, DLC1, C18orf21, ZFP30, ZNF121, TMEM35A, UGT2B4, FKBP3, FAM171A1, HOXB3, ZFPM2, JAKMIP2, ECHDC1, VRK2, TENM3, BIRC5, SUV39H2, TSC22D2, MSH2, ZWILCH, RYBP, FGF13, EPM2AIP1, C1orf105, ZC3H15, FLRT2, CCDC169-SOHLH2, SLITRK1, MCAM, SOHLH2, VASH2, CWC22, TATDN1, RASAL2, PRIM1, EBP, NEK1, TMEM200C, ZWINT, PTPN13, NELL2, INHBA, FAM110B, NCAM1, ITM2A, ACAT2, DGKI, RMI1, H4C4, CDK5R1, KCNQ2, BACH1, TBC1D31, PCDH7, MACROH2A2, CPSF6, ZNF516, PRRX2, MYL1, GBX2, RGS10, SCUBE1, ORC4, CNOT6, APC, MASTL, ECT2, MCM7, PCOLCE, SF3B3, TOPBP1, PEX2, SLC16A14, CDH18, PPWD1, FRMD6, EPB41, COL4A2, DNA2, ZNF521, EIF4G3, TGFBR1, TSPAN6, POGLUT2, QSER1, TBCK, LEO1, RPGRIP1L, NUDT11, SNRPF, TAGLN3, SIPA1L2, SACK1D, RDX, INS-IGF2, STK26, SUB1, CCNI, NIFK, HBM, GSTA4, ZNF678, PDE10A, SCUBE3, EFHC1, CNTN6, TOP2A, RUNX1T1, PNMA8A, CAVIN4, DHX15, ZNF420, UPF3B, SP4, MIS18A, DPY19L3, LSM11, APBA2, ZFTA, P3H1, NRK, TNNC2, GTSE1, GAREM2, MAB21L2, H4C3, FGA, FIBIN, BNC1, MT1F, ARHGEF40, ARL5B, AADAT, POSTN, IQGAP3, SUPT3H, CALU, LGI1, COL6A3, IPO9, PRPF40A, E2F8, RMI2, MAP6, FAM169A, CRABP2, KNSTRN, SLC2A2, PXDN, NFXL1, SV2C, HMGN1, ZNF738, FAM117B, CRYAA, HOXD3, MECOM, COPG2, SOX9, ZNF124, NRIP1, CTNNA2, STRN3, CTPS2, ADGRA2, MEST, EIF3A, TPBG, PURG, TBX15, GART, MSX2, PCLAF, TRO, KLF7, H2BC9, DPH3, USP16, ROBO1, SMARCAD1, TFAP2A, IAH1, TCF7L1, IFT80, FOXC1, GPC3, LRP8, CXADR, MRLN, SLC1A3, HOXB9, EMILIN3, DYNC2H1, PPP1CB, SKA3, ZNF135, NETO2, TNIK, UBE2T, NVL, TRIM61, ID3, STC1, RFC1, WDR19, TNRC6B, CDH11, CSE1L, TWSG1, KLHL7, CADM1, SPAG5, GLT8D2, ROR2, FBN2, MMP16, IL17B, CWC27, ZNF879, ITIH2, C14orf132, DAAM1, HDGFL3, DZIP3, TRA2A, RBBP8, KDM1A, API5, CDC5L, SLC6A5, TUG1, SMAD9, HAL, MST1, POU3F3, ZNF793, ANLN, TMF1, PPAT, NEIL3, EXOC1, CDK8, ALDH1A2, NKX2-1, APEX1, SSB, HIC2, ZNF536, SLC1A6, ETV1, THAP9, JPT1, PF4, CCNG1, CCDC8, NRG3, VRTN, CD200, PAK3, LIPC, ST6GALNAC3, TMTC4, HMGB2, CYP3A7-CYP3A51P, SFRP2, PDGFD, ZNF432, CGB7, NPEPPS, SCLT1, MAGED4B, CCDC138, WSCD1, PIEZO2, PROM1, MYBL2, KAT6A, LIN7A, PCBP4, SRGAP2, KLF12, ZNF138, ZNF146, ANK3, RBM12, BRWD1, MFAP1, NEFM, LOC102724250, PCDH9, HOXA2, RARA, DDX17, RHAG, MAP4K4, PKN2, NAALAD2, FAXC, PARPBP, C2orf68, SHD, THSD7A, IFT81, UCHL1, ZNF268, CAMSAP1, NEUROD1, MAP9, ITGA8, ASPN, RAD21, CRYBA1, GDF10, EDNRA, CEP83, MYH10, CDH10, MYT1L, VGLL2, NES, RBFOX1, GTF2IRD1, CHAF1A, MN1, CR1, DCX, SEMA5A, RND2, RAI14, VIM, MTNAP1, LRCH2, HP1BP3, PLEKHA8, LOXL1, GOLIM4, CLCC1, HSP90B1, CDON, FBN1, ZFHX3, CCDC66, STMN1, ZNF532, PANX3, TK1, GPC6, KALRN, HAUS1, FOLR1, PRPH, ZBTB10, NFYA, RSPO3, INA, AFDN, ZEB1, RSBN1, THAP2, CCN4, ZNF112, RFC3, ITSN1, NUSAP1, RIF1, ZNF33A, NREP, PCDH10, MYH6, TRMT10C, ZNF518B, SOSTDC1, SRSF11, DLX2, NARF, KIF1B, HLTF, ACVR2B, STRBP, FANCL, PAX7, KLB, SCML2, TF, GDAP1L1, ST6GALNAC5, ZNF471, CECR2, SOX11, AMPH, NEXMIF, RBM39, TRMT13, OLA1, LPAR1, ZNF43, USP15, STOX2, ZNF615, ADNP, PAFAH1B3, MTF2, ANGPT1, DOCK11, COL8A2, HNRNPH1, MCM10, TRIP13, MPHOSPH10, CTNNAL1, DACT1, ZNF91, DLL1, LRRC17, CRACD, DNM1L, MYNN, DMRT2, HOXC4, IGSF9, ITGA4, LRP6, TIAM2, CPS1, FBN3, WDR35, QKI, SLITRK6, LIX1, HNRNPA3, H2AC25, HOXA9, TMSB15B, DNAJC2, IL40, ZNF44, TMTC2, COL22A1, TRDMT1, EN1, SP5, EIF2S2, RBMS1, OTP, PDGFRA, TNPO1, GXYLT2, POU4F2, BCLAF1, NDC1, INTU, SERPINA6, CRABP1, CHST10, CENPH, CNMD, ZNF618, PITX2, ARL10, WDR48, COL9A3, ISL2, SERPIND1, C18orf54, NYNRIN, ZMYM4, ADAMTS5, SLC7A3, PTPRD, CEP78, HMGCS1, TOX, FOXP4, CSTF3, ZNF229, HS2ST1, KCNT2, KBTBD7, RCN2, EPHA5, EPHB3, SP8, RBP1, UCP2, ARMCX5-GPRASP2, SLC39A6, TUBB, GLI3, KIF5B, ZMIZ1, DNAJC18, UBXN7, ZFR, TULP3, RPL17-C18orf32, SET, ZNF93, DYNC1I2, RNF175, XPO1, VASH1, CAMSAP2, ENC1, LEF1, LHX8, CPSF3, APOB, COL5A2, LGR5, STXBP4, ALX1, ARHGAP36, SCG5, TWIST2, NHLH1, PTPN5, EXO1, DEPDC1, HMGA2, AKAP12, TAF5, EIF3F, OIT3, TWIST1, KIAA1549, GORAB, SREK1IP1, RESF1, HOXC5, PFDN4, TCF3, SMARCA4, POLQ, BRIX1, ANGPTL1, FGG, MSANTD4, PLCE1, CEP295, NUFIP1, ZNF430, MIA, RPLP2, PLPPR3, IGLON5, RASA1, TMTC3, PCNA, DDX18, CYP39A1, BRCA2, PNMA2, CCDC34, HBE1, ARG1, ZNF397, UFM1, DDIAS, ANP32E, DCN, KPNB1, SULT1E1, ANKRD6, IRS4, IGF2BP3, MAGED4, AZIN1, COL9A1, CNTN2, XKR4, TRIM71, SGCD, DDX46, BCCIP, ABCE1, PHOX2B, FABP1, TSLIG3B, B4GALNT4, HEY1, ZNF711, NR2F2, CHSY3, CDC25C, PRRX1, HSPD1, IRX5, TOPORS, ZNF709, SMC2, HEPH, ZNF322, RPL22L1, PLAG1, SEPTIN6, SMIM1, PTPRS, SF3B1, COL4A1, EXTL2, RNF150, TDRD3, CGB1, MYF5, BRD8, CISD3, FOXM1, PDGFC, TPM2, PSMC3IP, CLIP3, PABPC4L, HOXD10, TAFA2, CC2D2A, CENPN, SOX12, SNRPD1, ZKSCAN8, ZRANB2, UNC5D, BRK1, MEOX2, SETD2, LPAR4, LAMA4, PRELID3B, LAMB1, FBLN1, ADAMTS3, LMF1, ABRAXAS1, CDC27, COL4A5, SERPINF2, ALB, TLE1, CDCA3, IRX1, BCL11B, TGIF2, FERMT2, PLAC1, EPHB1, SVBP, DCBLD2, FN1, ZNF253, SMC6, OLFML3, ARMH4, LHX1, PKIA, METTL14, CKAP5, IGF2BP1, TCEAL7, TIGD1, SLCO5A1, CCAR1, ANKRD13B, KLHL28, ENAH, CHD1, LYPD6, DLG5, TMEM132A, KRR1, PRC1, RBM8A, DISP1, CHODL, SMARCB1, SLC6A15, FBXL13, TMEM132C, CKAP2L, EFNA2, ZDHHC17, THBS4, ASB3, CNN2, ODC1, PHF3, NCALD, TMEM237, SMYD3, CPAP, COL21A1, NSA2, SMC4, ICE1, RUFY3, KIAA1549L, TOP2B, NT5DC4, RC3H2, UACA, CCNA2, ATAD2, CIP2A, KMT2E, G2E3, UNC5C, ABCB10, TCERG1, CIBAR1, ZC3H8, KIF4A, ASGR1, CREB1, UCMA, XPO7, EPYC, FRMD4A, DEPDC1B, MAD2L1, GPSM2, TAF9B, DCT, NUAK1, CYTL1, NHLH2, PAICS, ARMCX2, ZCCHC3, ALDOB, SERPINC1, C1QTNF2, NRM, MEIS1, SPIN4, LIN28B, FGD6, ZFX, SEPTIN11, DAB1, OSTC, USPL1, SCD, NAP1L1, ZNF354C, ZNF277, NDN, PTGFRN, MEGF10, CEP70, ZC2HC1A, CLASP2, MED1, POU2F2, NTRK2, IGSF10, DNMT3A, ERCC6L, RND3, EEF1D, CORIN, CDCA7, CENPW, FGB, TMEM260, RUMY3, EFNA3, ORC3, MCM4, RAN, CLGN, HELLS, DPYSL4, PTGIS, TCF4, LAMP5, TRIB2, GAS2L3, COL3A1, TYMS, ZNF285, ICE2, NCAPH, GPATCH2, MYL4, PCDHB10, ARHGAP24, DCC, SLC25A36, EZH2, SCN3B, CEP152, FREM1, SMC3, RGS17, MTREX, BTAF1, KERA, MYL7, PIK3CA, RUMY1, GRIA1, PRICKLE1, NBEA, ZBED8L, MATR3, KIF5C, ORC6, ARRDC3, BMP1, ANKRD50, TPR, RASL11B, MSANTD2, WIF1, NPM1, FAM171B, FEZF2, IARS1, ZNF624, CCDC88A, BPTF, NEUROG2, APELA, CADPS, FOXP3, BNC2, GPX7, DLX1, PRDM13, VRK1, USP1, TIMELESS, CXCL12, GYPA, GJC1, PSRC1, FNDC5, TRIM45, ZNF594, TRIM24, EPHB2, SNCAIP, GPBP1, SPC25, SFPQ, DTL, ATP2B1, TRIM13, FJX1, EFCAB7, SCN3A, CHTF18, NUP205, PLXDC2, PCNX4, SUPT20H, COLEC12, COL25A1, RBPJ, ADH1A, TOP1, SGO1, SRSF6, RPL37A, AURKB, H4C13, MAGED1, CCDC15, DBN1, GLI1, SRRM4, PCDH8, DDX50, SLC35F1, LINGO1, SEMA3D, IGF1R, TRIM59, ADAMTS15, FKBP1B, SLC17A6, CEP192, COL1A2, GINS3, AS3MT, ANKRD10, GNL2, OTX2, HSPH1, SLC25A37, FRZB, DPYSL5, DLX5, ADGRL2, CD24, CEP55, CKS2, KIRREL1, CYP19A1, HOXA11, PHF20L1, COL6A6, TBX5, COPS2, ZFP69B, CCDC150, TTC14, KIF5A, CCNJ, RHOBTB3, H2BC21, LHFPL2, PIK3C3, CEP350, SEMA6A, POLD3, TSPYL5, GATA3, GPM6A, APC2, LRRC49, NPPA, SLC30A10, GYPC, SLIT2, ARID2, SRGAP3, B3GALNT1, APOA2, TRIO, OGN, COL16A1, CDC7, ITIH1, IL11RA, KLHL14, EBF1, ZNF141, HBA2, TSPAN11, HNRNPDL, ABCA1, HDAC2, GPC2, PCDH18, FGFR2, OPHN1, IGSF3, CR1L, FGD1, KIFAP3, CUL3, HAUS6, PPIL1, DPPA4, TAF1B, OLFML1, CEP162, HOXA10, MARK1, AMMECR1, NAV1, ADGRV1, PRKCI, PLXNA2, SETSIP, RPS11, KMT5B, HMBS, FST, PSIP1, PLPPR1, HOXC9, ST18, SPC24, FGFBP3, KIF26A, BMPR1B, ATCAY, SKIC3, YOD1, COCH, NAA15, PCDH19, FAT4, RBM25, PHLDB2, KCNH8, LAMA1, RIMKLB, TAL1, HRG, SPTA1, RUFY2, LSM4, GLYR1, SGO2, RAB3C, MSX1, WDHD1, POU4F1, TMEM97, NBPF15, CTR9, MADCAM1, IGDCC4, ZFP37, APOM, TANC2, MLLT3, AHSP, RELN, SLC13A5, TACC3, TMPO, POLI, SMLR1, LINGO2, NDST3, DICER1, HBG2, IRX2, CBX2, XRN2, ASF1A, EFNA4, PAX3, FAP, PRR11, DHX9, PENK, MEGF6, H4C5, TRAM1L1, SSX2IP, SYT1, IGFBP2, FADS1, DEK, ZNF354A, SRSF3, MEOX1, ZC3HAV1L, CTHRC1, LHX9, TNMD, LUM, HS3ST3A1, CDCA5, DLGAP5, SLC5A3, SINHCAF, SPTB, ALCAM, NGFR, SYT13, RANBP2, SEPTIN3, KPNA2, CCDC181, H1-0, DZIP1, BPGM, BOC, MIB1, SNAI1, ILF2, TSPAN18, GINS1, PBX3, NIPBL, NALF1, RPRM, FZD8, TIGD7, CENPF, PANX1, CEP15, EPHA7, CACHD1, PMEL, DENND1B, SOX3, ANGPT2, DOK5, BRD3, LMO2, PMS1, RPL27A, GULP1, DCLRE1B, GABPA, GH1, COL2A1, ZNF286A, PSMD1, TGFB2, WDR43, MEIS2, COL5A1, DOK6, MAGEL2, ACAN, ELAVL2, HMGCR, PHACTR3, DCAF13, RBBP6, SETD5, NKAIN4, EFNB2, KNTC1, PSMB4, KIF18A, ZNF638, MAGI3, MYO1B, MAP1B, SOX4, TMEM117, PPIL3, WDR27, NCAPD2, COL9A2, ANKRD12, AGRN, STAR, SKA2, CXXC4, KIF20B, CENPO, SH3PXD2A, KIF21B, CDH12, MYCN, SCG3, SNRPE, VIRMA, AMBP, PRSS35, PYGO1, MEX3B, PAXBP1, PRDX2, H2BC12L, NUP107, GMNN, LMNB1, ADAMTS2, LOC728392, FZD2, ZNF292, HSPA4, GNG4, PNN, ZNF114, NCAPG2, CEP290, NTS, BCAT1, TRIM10, FBXL2, IPO5, NHS, HECW2, CHD7, BMP5, BICC1, ZNF605, PPP2R3A, DRAXIN, FANCI, CNOT2, CPT1C, IGFBP3, NEMF, FZD10, ARGLU1, PPM1E, CEP135, ZFP28, TUBB3, FGFBP2, TIA1, UNC45B, LHX2, ZNF697, CGB5, ORC1, KIF2A, ZSCAN2, HS3ST3B1, LOX, DHX57, PHF14, NOP16, RO60, PCSK5, METAP2, VANGL2, ZFP1, SAMTOR, TTF1, PRTFDC1, TUT4, HECTD2, AUTS2, ADGRG2, BNIP3L, MNS1, RLF, YWHAE, CARMIL1, ADAMTS12, CNTRL, EPHB4, P3H4, PAPPA, NME4, NLGN4X, RANBP6, PAX1, RAPGEF2, ANK1, MRC2, GC, RPS6KB1, COL11A2, LDLRAD3, ZNF404, CPXM1, BZW2, ADAMTS6, SYT6, EIF3M, SPIN1, SACS, FLRT3, TTN, TRMT5, FABP7, NSD3, OSR1, RBMX, ZIC3, CTDSPL2, CRNKL1, SOAT2, PDZRN4, TCEAL9, SLC38A4, NEK2, DNAJC9, HBZ, PHIP, MAPK6, SCAF11, DCHS1, ZNF462, DKK1, IP6K2, ZFP62, SERPINA7, GPR19, SEMA3C, PEG3, E2F7, NDST4, COL27A1, GPRASP2, COL12A1, ZFC3H1, CAPN6, USP48, CUX2, POLE2, GINS2, STAG1, RNASEH2A, MDFI, SIX1, ESPL1, TSHZ3, DMTF1, ST6GAL2, COL23A1, PRTG, ZBED8, RARB, HNRNPH3, TNNT1, B3GNT5, PLAGL1, NEFL, LOXL3, UBE2C, VEZT, GPR173, MAML2, ABI2, NAP1L3, ZBED5, CDK6, ZNF195, H4C11, H4C2, WNT2B, ISLR, PHF21B, MED28, FRAS1, EPB41L5, ZMAT4, PLK4, ZNF83, KIAA1586, CDK14, PARD3, SAMD5, PTX3, RRM2, KDM5B, SKIDA1, IFT52, ZRANB3, CDKN3, ZNF334, IER5L, MPDZ, HACD3, NCAPG, PLCXD1, ZNF75A, PROX1, LHFPL6, CCDC14, RPL37, MXRA5, CLK1, RHBDL2

Column: Table_15.XLSX-Table_B_GO_compar_1_AT_ET-newATET_down1570
Caption: GO analysis of full lists of differentially expressed genes is presented in **Supplementary Table 15**  Click here for additional data file
Genes (1446): EXTL2, CKAP2, PRPF4, KCTD20, SEMA5A, SAPCD1, ELAVL4, BORA, RBBP4, KCNQ2, ZXDC, OIT3, FLRT2, HNRNPUL2, ST6GALNAC5, SSX2, GPR161, STMN1, CDKN1C, AGPAT5, CEP135, ATP11A, PSRC1, CDAN1, TEX15, ZNF260, COL1A2, PRSS12, POLD1, H3C4, CCDC28B, SESN3, HEPH, SPC24, NES, TRIO, SOX8, H2AC13, RRM2, CENPA, THSD7A, SMARCE1, CTHRC1, GCM2, ADAMTS15, ATAD2, MTMR11, H3C8, CA10, MARCKS, TUBB1, AUTS2, PTK7, MOXD1, SUPT3H, FREM1, LSM14B, TENM2, FIRRM, STIP1, CDC45, NOP56, MEGF10, RSPO3, POGLUT3, TGIF2, RHBDL2, TMEM158, STIL, CABLES2, PDIA3, PFN1, PLEKHA8, CDC6, CPSF1, LINGO1, PIWIL2, FANCL, MYO16, RDH10, CNTNAP3B, TP53, BAMBI, NOC2L, HIRA, FKBP14, CKAP4, CEP131, CDK4, DLX1, TYMS, NPIPB6, PIEZO2, AP2S1, SMURF2, BARD1, PPBP, FBXL19, GRM7, POC1A, SFPQ, ASPM, SPOCK3, BIVM, DNAJC9, AFAP1L1, COA1, H3C7, NPFFR2, CPNE2, GCHFR, PGBD1, COL2A1, BRINP3, MAP4K4, PRPF19, MYL11, SSBP4, ZNF850, NKAIN4, MYDGF, NAALAD2, TTLL7, NBPF1, CHRNA5, TGFB2, HAS2, NBPF26, MNS1, RUNX1T1, NUCKS1, MYH10, MYEF2, KANK4, AKAP12, USP27X, NKIRAS2, ALYREF, FGF12, FRMD6, SMAD5, LLGL1, FGFR1, FBXO45, IGF2BP1, SPDL1, PGAP1, LRRTM4, APOBEC3B, H4C14, CA5B, MAB21L1, SRSF12, CAPN6, TOX, RFC4, SPATC1L, LMNB1, CDCA7, CCDC102A, NUF2, H2AC12, IPO9, LPAR4, BIRC5, KIF11, H3C6, EDNRA, CNTNAP2, UNC5C, ISL1, CKS1B, SULT1E1, FRMD5, BCL11A, IGDCC3, TIE1, PAX9, NUSAP1, SNCAIP, RMI2, PRR16, DNMT3A, ZNF713, TMEM117, CCNA2, TNNC2, ST6GALNAC3, RHOBTB1, NTS, BLACAT1, PHACTR1, ANP32A, PM20D2, FBXO5, IQGAP3, DCHS1, GPSM1, CKS2, SLC16A1, PYCR1, OIP5, CHRNA9, SUSD4, DPPA4, SRPX, CBX5, PCDHB14, CDK1, TPX2, SMTNL2, PF4, KBTBD6, TRAIP, ENC1, TPM4, CASP2, INSM1, TUBA1C, ZNF804A, CREB1, NUP58, EGLN3, ZNF423, TMTC3, DTL, CPXM1, YPEL1, C9orf40, ZNF445, BRD3, MRGBP, HNRNPAB, MSH2, SEMA4C, MIS18A, POLE2, TCAF1, DCAF12L2, GINS1, SRM, MME, NID2, CCNE1, FOXD1, SKIDA1, CCDC138, ORC6, DACH1, CACNA1G, DCX, MEX3D, NBPF14, CDK6, CRISPLD1, GAS2, ARPC3, COL3A1, TUBB4B, PARP1, SPON1, SPIN1, DIAPH3, CBLN2, CHAC2, KHSRP, FOXM1, MED28, PRKAR2B, RCN2, H3C11, CENPK, UBXN7, ZSCAN2, RASL11B, RAD51, DSC3, H4C1, ZNF385D, WDHD1, SLC10A4, PDZRN3, RBP1, LOC102724250, RFC2, COL4A5, NME4, GPC1, ARID3A, COL4A2, GPSM2, H4C16, RAE1, RAP2C, CASP3, NCALD, ASF1B, NONO, SRGAP2B, CCNB1, KIF2C, BEND5, MACIR, IGF2BP2, COL1A1, NETO2, ADAMTS17, CEP57L1, DNMT1, ADGRA2, MAGED4B, MEST, ZNF326, UBXN2A, NOL4L, CDKN3, FANCI, DBF4, IFT22, LMNB2, MCM10, KLHL29, SLITRK2, CPAMD8, CCDC134, TSPAN18, ZCCHC3, PCDHB10, HMGA1, MTBP, IGSF9, MCM7, TNNT1, FSCN1, ZNF681, SCRIB, TIPE1, HBG2, SYT1, VCAN, DNA2, ARHGAP11A, BFSP1, EZH2, FLVCR1, ENAH, RSPO2, ZNF883, HMGB2, ZNF300, FAT4, TCF19, TRIM71, LRP4, CDC25C, KCNMB2, CRABP2, CDH3, INAVA, EPHB3, CDCA2, SMC4, RNASEH2A, THBS4, ZNF608, H2BC9, DOK4, ZACN, BRINP1, TTL, CGN, PPP2R3B, PXYLP1, TFPI2, PRRG3, HOXA2, GLI2, KRT27, EHMT1, POLQ, TK1, USP28, MMP16, FREM3, TRIP13, TBC1D7, AASDHPPT, LRRN3, CCDC150, HDAC2, RAB27B, CENPN, NCAPD2, CEP55, HPGD, GDF10, MIS18BP1, RACGAP1, FEN1, MCAM, CASP6, MYL6B, ZMYND19, CCDC127, TMEM97, MEX3B, PRSS35, TAF15, NRK, MEIS1, NR2F1, HOXD3, SGO2, DBN1, GPX7, TRIM13, H3C12, SLITRK4, PLEKHG1, EPOR, TLCD3A, MKI67, SULT1C4, KLHL13, GXYLT1, NDN, H4C8, ADAMTS3, MELK, FANCD2, GAREM1, JAKMIP2, RGS17, MTFR2, FAM111B, TBC1D31, SESTD1, MYL1, PCDH8, EHMT2, DUSP7, NPIPB8, CENPI, ZNF618, HNRNPH1, EFNB2, TUBA1A, ASXL3, ACTC1, H4C4, LOXL2, PURG, PCDHB9, MN1, IRS1, EFS, ADAMTS2, PLK4, FOLH1, CBX1, HMGB3, SUV39H2, RPS15A, EMILIN1, WNT2B, CCDC88A, PIGX, MED24, TCF24, LMBR1, LBR, FANCE, C12orf75, CMTM3, IGFBP2, COL6A6, PLCXD1, LMF1, VANGL2, SCLT1, WSCD1, NAA16, CLDN6, NPW, TOP2A, RANBP17, EFNB3, MCM3, GAP43, GNB1L, MAGOH, RGL3, NDE1, PCDH19, LSM11, PDAP1, KLF12, PRND, VWCE, NARF, MYBL2, ARHGEF39, TWIST1, CSPG4, NHSL1, SMC2, FADS1, TLCD2, PFAS, TMEM44, RHOBTB3, TAFA2, CFL1, PIWIL1, UNG, LRRC3B, DCAF12L1, DDX42, HS2ST1, USP1, PIMREG, SLC35B4, LRRC55, TOX3, CENPO, RAC3, TEAD3, ZWINT, ARSB, IGSF1, DPP10, GYPA, EIF4EBP1, SLC25A21, POGLUT2, ARHGEF19, B3GLCT, SMC1A, UBE2T, PSMC3IP, MID1, RAN, RND3, FGF10, CAMK4, H4C12, SH3PXD2B, SFRP1, S1PR3, SGO1, ARK2C, TUBB2A, KDM5B, E2F2, FUS, EBF2, RCC1, SMARCA4, NCAPG, RHNO1, MYH8, KNOP1, GINS3, PLEKHG4B, TRIL, CELSR1, OLFM3, TRIM24, FZD2, KIF1A, ROBO1, H4C13, PLD3, KLHL41, CCNE2, TTYH2, ERCC6L, CDCA5, BCHE, WDR76, SHOX2, SOBP, DCAF7, TMSB15A, SBK1, PATZ1, ZNF362, KIF22, ADAMTS9, ZNF521, LYPD1, IDH2, SH3PXD2A, RPL39L, GPR37, IGSF3, FANCM, EPHA7, H3C10, PRELID3A, NDC80, CAMK2D, S1PR2, NGFR, RPAIN, CKAP5, NRM, PRC1, HYLS1, CENPU, EFNA4, HMMR, PRTFDC1, PTPRD, PARPBP, TMEM132A, AURKA, APELA, EFNA2, SRGAP2, PAPPA, EVL, H2AC17, MSL1, RNF175, CCDC167, ISYNA1, MYH3, PCDHB15, COL9A1, PLXNC1, ZNF74, OTUB2, ARRB1, ARHGAP19, KPNA2, LOXL1, ANKRD50, TMEM35A, SLFN13, ARMH4, SHISA6, GPC3, CEP152, SLC7A3, NEFM, BRCC3, FAHD1, STOX1, CPOX, PHGDH, WASF1, RIBC2, FBXL20, KNTC1, NRXN1, GPX8, BAX, PTBP1, RFX3, EXO1, SLF2, TUBG1, GREB1, BRCA2, GEN1, NEK6, KIF20A, SSBP3, ZNF738, RRM1, CERS6, ZC3HAV1L, KDM1A, IVNS1ABP, LRTM1, MAGEL2, TUBB2B, RALA, TVP23A, RET, CCNB2, SLC25A37, IGF2BP3, APLNR, MALSU1, ARL15, SEPTIN11, CAMSAP1, KCTD16, NKAIN2, PLAC1, CDIN1, SOX11, CIT, ERBB3, PRRX1, SIKE1, SEPTIN9, ZFP36L1, MSANTD3-TMEFF1, ACVR2B, ZNF426, GNG2, NR2F2, DEPDC1B, MAGED4, CDCA4, NAV3, STK38, ZGRF1, TOPBP1, CNMD, BUB1B, DIO3, CEACAM6, AKIRIN2, COL12A1, TSHZ2, EPHB2, SSBP2, IQCJ-SCHIP1, VASH1, CNTN6, PRKAB2, DCLRE1B, RCC2, LAMC1, TAFA1, MYOG, RNF24, COL22A1, SAC3D1, HEMGN, HBA2, MRC2, PCNA, NFE2L3, UNC13C, HIC2, CLGN, CDT1, MAST2, GPR137C, PLEKHG2, SLC4A1, PEG10, ASTN2, GMNN, BLM, RNF138, CCDC15, TIGD1, HDIP1, ADAMTS5, GAS1, CDH10, RUMY3, GGH, LPCAT1, CNTN1, ULBP2, MAD2L2, DLX2, ARHGAP22, ATRNL1, AUNIP, CDH7, HOXD4, PXDN, ZFP90, SNRPD1, CYP2R1, SRPX2, ADAT2, SUSD5, ARL6IP6, CYTL1, SACS, ZNF93, DNAJC12, H2AC16, TSC22D2, TUBA1B, MAP2K6, BMX, KIRREL1, DTYMK, PSMC3, ZNF512B, TET3, HNRNPA1, VASH2, INSC, RAI1, MAP3K1, ROBO2, PLPPR1, IL1RAPL1, AADAT, HELLS, ZBTB34, SRGAP2C, TGFBI, HILPDA, OSR2, NT5DC2, FIGN, CRACD, RTL10, E2F8, CENPE, NBEA, ZFHX4, TRO, DSN1, KHDRBS3, ALAS2, VSTM4, HOXB2, SLC35F1, EMILIN3, CDH11, INS-IGF2, ACTB, SIX4, SEL1L2, EFNA5, PIAS4, LAMA4, CXCL12, TIPIN, TRIM59, IGF2, CLSPN, NMU, CHAF1B, ZNF568, IL11RA, NTNG1, ZCCHC18, DZIP1, WNT5A, TCF7L2, SSX1, IL17B, DSC2, DLGAP5, CASK, METTL21A, PBK, KIF18A, FST, PANX1, SKA3, CACHD1, ZNF428, PLXND1, GINS2, CEP78, LRRN1, RBL1, B4GALT6, SERPINE2, CHEK1, DEPDC7, TTK, IGFBP3, TMEM132C, ZNF99, CREB5, NYNRIN, AMACR, NUDT1, ESCO2, GYPE, GPC6, COL5A1, FBXO11, KATNAL1, ZNF711, LOC389831, SLC35F3, COPG2, C14orf132, RAD23B, RMI1, SVBP, CBX3, GPC2, ZNF551, UHRF1, H2AC25, ACACA, PRR11, TPTEP2-CSNK1E, CLMP, TWIST2, NBPF11, NBPF10, PSAT1, CBX2, H2AC11, ZFP69B, GLRB, MDFI, RUMY4, H2AZ1, SAFB, HTR2A, NAP1L1, RNFT2, SSRP1, PCDHB2, TIMELESS, NOG, TIA1, DENND2A, TPR, CENPL, NPM3, RAB3B, GAS2L3, DDIAS, TNFSF15, EPN3, ZWILCH, F2R, ZBED4, PHF19, POSTN, FZD8, ACOT7, P3H1, TMEFF2, PBRM1, MEIS2, SLITRK6, NCAPG2, CDCA3, CCDC181, SCGB3A2, FBN3, SAPCD2, EGFL6, HOXA5, RASSF8, CLN8, NSD2, MAGOHB, DLK1, PTPRZ1, DPYSL4, BUB1, CTPS1, APAF1, HAS3, CDC25A, BLMH, MCM8, GINS4, H4C9, DSCC1, PENK, TUSC3, TNKS2, NNAT, EMSY, GPAM, ZNF469, ITGA8, TNFRSF19, EBF1, ELOVL6, VSIG10L, CHRM2, PCDHB6, MAD2L1, SMAGP, ST8SIA1, NRP2, CCDC18, PABPC4L, CARM1, TNPO1, PABPC5, ADGRL3, COQ2, SLCO4C1, P3H4, H4C2, SPAST, PI15, NUDT11, TEAD2, ZNF286A, CYP27C1, ADAMTS12, H1-1, CFAP20DC, FANCC, TROAP, B4GALT1, BYSL, PLOD1, KLHDC8A, TCF7L1, MXRA8, SRRT, GNAL, NRXN3, REC8, JPT1, AGTR2, BTBD3, NEK2, ASCL1, KIF2A, AVEN, PRIM1, KIFC1, KIF14, TTC28, FAM171A1, CCDC8, CSRP2, ZNF367, MACROH2A2, KNL1, DDX52, PBX2, RUMY1, DHFR, MEGF8, E2F7, GTSE1, MYCN, PLP1, LRFN5, HJURP, ARHGAP28, HBG1, CSNK1E, BPHL, B3GNT7, DPYSL3, TMF1, HAPLN1, OAZ2, ENOX1, GNB4, ANLN, ALPK3, NREP, SKA1, PTGFRN, NELL1, GALNT16, NR2F6, RBMS1, COL13A1, SNAI2, XPR1, ZNF703, MDK, NEIL3, ERI1, MTF2, FLRT3, PDPN, CDK19, TTC39A, ADAM19, QPRT, C5orf34, FOXG1, RAD51AP1, TNMD, LRRC17, BMPER, CNTLN, ST6GAL2, DUSP4, GATA3, SCAI, ADAMTS6, SEPTIN6, ARHGAP11B, ITM2C, ELN, LGALS1, UBE2S, SEMA6A, H4C3, FANCG, PCLAF, BEND3, MBTD1, HIP1, KCTD15, TCEAL7, TMEM108, POFUT3, SCHIP1, TACC3, TDP1, C18orf54, TRIM28, EME1, KIAA1549, CACNA2D2, HBM, RAD54L, TLE1, CAVIN4, TCF3, C1orf226, CHSY3, BACH2, DDX39A, NASP, RFLNB, CGA, COL21A1, NPIPB3, SSX2B, H4C6, TMA16, PLAG1, C1QTNF4, CCNF, TAF5, CHRNA1, PHOX2B, MEX3C, LTBP1, SPAG5, FKBP10, NLGN4X, BOC, MND1, FAM171B, NTM, FBXO17, GRM8, LDLRAD3, ERP27, ESYT3, BRIP1, SERPINH1, SLC19A1, KCNK5, AHSP, SIMC1, EIF4A1, FAM110B, PCDH20, TSPYL5, HBA1, GYPB, ZKSCAN7, DISC1, KRAS, LSAMP, NXPH2, MYO3A, NBPF19, RBMX, COL5A2, H4C11, MCM2, HOXA3, ST8SIA2, DKK2, NEFL, B4GALT5, MARVELD1, RBFOX2, PDSS1, CTPS2, HBZ, NSG1, TMSB15B, APCDD1, LHFPL2, BCAT1, DIPK1B, GAL, CLCN5, FBXL7, POLA2, CDH8, HASPIN, HUNK, PLXNA1, VAT1L, BCL2L12, CDH2, COL11A1, MAGED2, H4C15, MASTL, TEX30, PXMP2, RAB15, PCDHB13, NAP1L4, CNOT6, HMGA2, TRMU, MYF5, SPIN4, LIN28B, H2AX, PRXL2B, AMPH, GLIPR2, OTULINL, CIB2, XXYLT1, MIDEAS, ESPL1, MCM4, RAVER2, TEAD1, KIF20B, ETV1, H4C5, SDK1, TPGS2, HNRNPA0, UBE2C, CCBE1, RPL22L1, FBXL13, RTKN2, FNDC5, ADAM12, ADAMTS18, TYRO3, CHAF1A, ZNF22, KIF23, AURKB, CD276, ULBP3, CIP2A, FJX1, RNF145, MSH6, SKP2, DCBLD2, POLE, L1TD1, GYG2, CTSZ, FRMD4A, SOX12, OGN, ROR1, GNG4, PCYOX1L, RLN2, OSR1, PAFAH1B3, CHSY1, PSIP1, SACK1D, CHST9, PCDH18, SRD5A1, RFC3, MAD1L1, TRIB2, ZNF492, DONSON, SPATS2, RCOR1, GALK1, FGD1, MFAP2, FBXO43, FRMD4B, CHTF18, KCTD12, ELOVL2, DEPDC1, STMN2, CDC20, CLCC1, MCM5, LRRC75A, ELFN1, SHC4, CHST6, UBTD2, MEX3A, WASF2, FAM161A, CKAP2L, FOXN1, ATAD5, H2BC11, HBQ1, F2RL2, GALNT2, SOX7, TRERF1, FBN2, PTN, CHRNA3, PDGFRA, ADAMTSL1, ZFR2, MECOM, NEFH, SORCS1, HS6ST2, H3C1, CENPV, CD22, HBE1, APBA2, H3C2, FKBP7, PLAGL1, SLC35F6, CDK2AP1, SNRPA, STK26, NID1, BID, MLLT11, ZNF43, TUBB, SLC22A3, IFT80, TMEM200C, TP53I3, TMEFF1, GJC1, TEDC2, DACT3, CALU, EBF3, PKDCC, KIF26A, KIF18B, IL17RD, TMPO, SKI, HIF3A, FGF18, RHOJ, C21orf58, LMO4, CNTNAP3, SHCBP1, HIC1, KIF1B, SPARC, NXN, SH3RF3, NUP62, PCOLCE, HNRNPR, ZKSCAN1, CENPH, KIF15, SPC25, SKA2, DOK6, FSTL1, H2AZ2, BMP5, PRDM11, SOX17, PPP1R3B, NBPF15, PIF1, HENMT1, SCRG1, PHEX, SIGLEC11, LAMB1, SEMA3A, ECT2, CCNJ, SOX4, MEOX1, TET1, FREM2, PPOX, MCM6, RAD54B, PTX3, FANCB, TIAM1, CDK2, TUBB3, PRIM2, UNC5D, MADCAM1, CENPW, OLFML3, CETP, COL26A1, RFC5, FMNL2, YIPF2, IGF1, HOXB3, KRABD2, COL4A6, RUMY2, CENPM, NFATC4, PLAGL2, MTAP, EIF4E2, SNRPF, FIGNL1, H2AC15, CENPF, GRP, NBPF9, PUF60, ELAVL2, KIF4A, DNMT3B, ITPRIPL1, PCDH7, CARHSP1, FAM117B, NCAPH, E2F5, CDCA8, CDC7, ITGA2, REEP1, C5orf24, LIG1, LSM7, ORC1, SLITRK1, GLYR1

Column: Table_2.XLSX-Feuil1-Supplementary_table_2_Top_20_genes_upregulated_in_the_embryonic_thyroids_ET_weeks_10-11_onset_colloid_to_weeks_7-9_pre-colloid
Caption: some genes demonstrated a tendency for upregulation at weeks 10–11 compared to weeks 7–9 (**Supplementary Table 2**)  Click here for additional data file
Genes (19): NEB, TNNC2, TNNI2, KLHL41, DGKI, NCALD, MYH8, MYH3, ARHGAP36, H2AC7, MYOZ2, SLN, MYBPC1, ACTA1, KCNJ16, MYL2, TPO, MYL1, FGL2

Column: fcell-09-669354.nxml--Gene_symbol
Caption: non-thyroid tissues in the course of development (Supplementary Table 11 and Supplementary Figure 8). **Table 2**  Top 20 genes differentially regulated in the course of thyroid development as compared to the development of non-thyroid tissuesADGRF1ANXA1ANXA9ART4CCDC85ACLIC6CTGFDAPL1DGK1DIO1ESR1GPM6AMT1FMT1GMT1HOMDPKHD1L1SCNN1ATNFRSF11BTPO
Genes (19): CCN2, TNFRSF11B, ANXA1, MT1G, ANXA9, CCDC85A, ART4, PKHD1L1, OMD, SCNN1A, DIO1, CLIC6, TPO, MT1F, ESR1, MT1H, GPM6A, ADGRF1, DAPL1
